Paper: PMC6627244 (part 2 of 5)
Gene lists read by software from the paper's tables and supplementary files (Rummagene). Names were converted to human gene symbols, whatever the organism studied; row order is not kept.

Column: EMBJ-38-e101109-s012.xlsx-Centrosome-satellite_comparison-Centrosome_subset_Interactors_detected_by_the_centriole_and_appendage_bait_proteins_in_Gupta_et_al
Caption: highly connected proteins could play important roles in both organelles (Appendix Fig S7 and **Table EV10**)  Table EV10  Click here for additional data file
Genes (757): AAR2 AASDHPPT AATF ABCE1 ABLIM1 ABRACL ABTB3 ACTR10 ACTR1A ACTR1B ACTR2 ACTR3 ADSL AGK AHCY AHCYL1 AKAP1 AKAP11 AKIP1 ALDH3A2 ALMS1 ANAPC1 ANK2 ANKHD1-EIF4EBP3 ANKRD17 ANKRD26 ANKRD28 ANKRD52 ANXA1 AP2B1 AP2S1 AP3B1 AP3D1 AP3M1 AP4B1 AP4E1 AP4S1 APBB1 APC ARFGAP3 ARFGEF3 ARHGAP21 ARHGAP29 ARHGEF18 ARHGEF2 ARID1B ARPC3 ARRB2 ATAD3A ATG2B ATP5MG ATP6V1B1 ATXN10 AURKA AURKB BAG2 BAG3 BAIAP2L1 BANF1 BCKDHB BCL10 BCR BICD2 BLOC1S1 BSN BTF3 BTRC C1orf35 C2CD3 CACYBP CAD CALM2 CALR CAMK2B CAMK2D CAMSAP1 CAMSAP2 CAMSAP3 CARHSP1 CARMIL1 CC2D1A CCDC102A CCDC112 CCDC124 CCDC138 CCDC14 CCDC18 CCDC22 CCDC66 CCDC77 CCDC85C CCHCR1 CCNB1 CCNB2 CCP110 CCSER2 CCT2 CCT3 CCT4 CCT5 CCT6A CCT7 CCT8 CCZ1B CDC123 CDC37 CDK4 CENPH CEP104 CEP120 CEP128 CEP131 CEP135 CEP15 CEP152 CEP162 CEP164 CEP170 CEP170B CEP192 CEP20 CEP290 CEP295 CEP350 CEP41 CEP43 CEP44 CEP55 CEP63 CEP72 CEP76 CEP85 CEP85L CEP89 CEP95 CEP97 CETN2 CETN3 CFAP410 CFAP97 CHTOP CIP2A CKAP2 CKAP2L CKAP5 CKB CLASP1 CLASP2 CLIP1 CLTC CNOT1 CNOT10 CNOT11 CNOT3 CNOT7 CNOT9 CNTROB COMMD2 COMMD3 COMMD3-BMI1 COMMD4 COMMD6 COMMD8 COPB2 COPS3 COPS4 CPAP CPVL CRK CRKL CRTC3 CRYBG3 CSK CSNK1A1 CSNK1D CSNK2A2 CSPP1 CSRP2 CTNNB1 CTNND1 CTSV CTTNBP2NL CUL1 CYB5R3 CYLD DAPK3 DBT DCAF7 DCDC2 DCLK1 DCLK2 DCP1B DCPH1 DCTN1 DCTN2 DCTN3 DCTN4 DCTN5 DCTN6 DDOST DDX23 DDX24 DDX3Y DDX47 DDX54 DDX56 DEPDC1B DHX35 DIAPH3 DLG5 DLGAP5 DNAAF2 DNAJA1 DNAJA2 DNAJB6 DNM2 DNMBP DRG2 DSP DVL1 DVL2 DVL3 DYNC1H1 DYNC1I2 DYNC1LI1 DYNC1LI2 ECD ECH1 EDC3 EIF4ENIF1 ELAC2 EML1 EML4 ENAH ENO2 ENTR1 EPPK1 ERC1 ERLIN2 ERVK3-1 EXOC4 FAAP20 FAM161A FANCI FBXO22 FBXW11 FERMT2 FKBP15 FKBP4 FLII FOXO3 FSD1 GAS2L3 GEN1 GFPT1 GIGYF1 GIGYF2 GLMN GLUD1 GLUD2 GNL3 GOPC GPATCH1 GPC4 GPI GPS1 GPS2 GPX1 GPX4 GRB2 GRIP1 GRM5 GSE1 GTPBP1 GTSE1 GYS1 HAUS1 HAUS2 HAUS3 HAUS4 HAUS5 HAUS6 HAUS7 HAUS8 HBS1L HDAC3 HERC2 HINT1 HMGB2 HMGN1 HMGN3 HMMR HS1BP3 HSBP1 HSDL2 HSPA1B HSPA1L HSPH1 HTATSF1 HYOU1 HYPK IARS2 IBTK IDH3B IFT57 IFT74 IFT81 IGF2BP2 INA INO80B IPMK IPO11 IPO4 IPO5 IPO7 IPO8 IPO9 IRAK1 IRF5 ISOC1 ITSN2 JUP KANK2 KATNA1 KCTD12 KDELR2 KDM1A KEAP1 KIAA0586 KIAA0753 KIAA1217 KIAA1671 KIF14 KIF1A KIF1B KIF23 KIF2A KIF2C KIF7 KIZ KLC1 KLC2 KLC4 KLHL9 KNL1 KNSTRN LARP1B LASP1 LATS1 LATS2 LIMCH1 LIMD1 LMO7 LRRC2 LRRC47 LRRC49 LSM14B LTV1 LUC7L2 LUZP1 LZTS2 MAGED1 MAP1S MAP2 MAP2K1 MAP4K4 MAP7 MAP7D1 MAP7D2 MAP7D3 MAP9 MAPK1IP1L MAPK9 MAPRE1 MAPRE2 MAPRE3 MAPT MARK2 MB21D2 MCM10 MCM2 MCTS1 MED4 MGST3 MIB1 MICAL3 MIIP MIS18A MIS18BP1 MLEC MLLT10 MOB2 MOB4 MPHOSPH9 MRE11 MRTFA MTAP MTMR6 MTPN MTUS1 MYCBPAP NAA10 NAA15 NACA NAP1L1 NAP1L4 NARS1 NAV1 NBR1 NCAPD2 NCAPH NCBP3 NCK2 NCKAP1 NCKAP5L NCKIPSD NCOR1 NCS1 NDC80 NDE1 NDEL1 NDUFA5 NEBL NECAP2 NEDD1 NEK1 NEK2 NEURL4 NIN NKRF NMD3 NME7 NMT1 NOB1 NOL10 NOL11 NOP58 NPHP4 NPLOC4 NR3C1 NRBF2 NSA2 NT5C2 NUDC NUDCD2 NUDCD3 NUP155 NUP205 NUP58 NUP88 NVL OBI1 OCRL ODF2 ODF2L OFD1 OGA P4HB PAFAH1B1 PALLD PALS1 PAPOLG PARD3 PASK PAWR PCM1 PCNT PDCD11 PDCD2L PDCD5 PDCL PDCL3 PDHA1 PDIA3 PDLIM5 PDLIM7 PDZD11 PEA15 PELO PFDN1 PFDN2 PFDN4 PFDN5 PFDN6 PHACTR4 PHF21A PHIP PHLDB2 PIBF1 PIK3C2A PIN1 PKN2 PLEKHA5 PLEKHA7 PLEKHG1 PLK1 PLK4 PMPCB POC1A POC1B POC5 PPP1CA PPP1R13B PPP1R21 PPP2R3C PPP6C PPP6R1 PPP6R3 PRC1 PRKACA PRKCI PRMT3 PROSER3 PRPF38B PRPS1 PRRC2B PSMC4 PSMD14 PSMD7 PSMG1 PTPN12 PTPN13 PUS1 PWP2 R3HCC1L RAB11B RAB11FIP1 RAB18 RAB2A RAB35 RAB3IP RAB5B RAB7A RAB8A RABL6 RAD23B RAD50 RAE1 RALY RAPGEF6 RASSF8 RAVER1 RBFOX2 RBM14-RBM4 RBM15 RBMX RBSN RCOR1 RCOR3 RELA RFC5 RGPD1 RGPD3 RIMOC1 RIOK1 RIOK2 RIPK2 RNH1 RPAP2 RPAP3 RPF2 RPGRIP1L RRM1 RRM2 RTL9 RTTN SACK1B SACK1D SACK1H SAMD4B SAMHD1 SASS6 SAV1 SCLT1 SCRIB SCYL2 SDAD1 SDCBP SDHC SEC16A SEC23A SEC23B SEC23IP SEC24B SEC24C SECISBP2 SENP3 SETD7 SH3GLB2 SH3RF1 SHC1 SHKBP1 SIPA1L1 SIPA1L2 SIPA1L3 SIRT1 SIRT2 SKA1 SKA2 SKA3 SLAIN2 SLC25A12 SLFN11 SLTM SMAP2 SMARCAD1 SMC2 SMG5 SMG7 SMG9 SNAP47 SNAPIN SNU13 SNX17 SNX27 SNX30 SORBS1 SPAG5 SPART SPATA2 SPATA24 SPATA2L SPATS2 SPATS2L SPC24 SPICE1 SPTBN5 SQSTM1 SRA1 SRBD1 SRP72 SRP9 SRPK1 SRSF10 SRSF2 SSBP1 SSR3 SSRP1 SSX2IP STK26 STK3 STK4 STUB1 STXBP4 SUGT1 SUPT16H SVIL SYNM TAB1 TAB2 TAF12 TAF2 TALDO1 TANC1 TARBP1 TBC1D19 TBC1D2B TBC1D31 TBCE TBCEL TBK1 TBL1XR1 TBL3 TCHP TCP1 TDRD3 TEX9 TFRC TIMM23B TJP1 TJP2 TMEM160 TMEM209 TMEM256 TMSB10 TNIP1 TNPO1 TNRC6A TNRC6B TNRC6C TOGARAM1 TOP2A TOP2B TOP3B TOX3 TP53 TP53BP2 TPGS1 TRA2B TRIM26 TRIM36 TRIM37 TRIM41 TRIM62 TRIM9 TRIO TRIP12 TRIP6 TROAP TSFM TSNAX TSR1 TTC28 TTF2 TTK TTLL12 TUBGCP2 TUBGCP3 TXLNA TXLNG TXNDC9 TYMS UBR4 UNC45A UPF1 UQCRC1 USP36 USP54 UXT VARS1 VBP1 VCPIP1 VN1R5 VPS33A VPS33B VPS45 VPS50 VPS51 WASHC1 WASHC2C WASHC3 WASHC4 WASHC5 WDCP WDR45 WDR62 WDR83 WRAP73 XIAP XPC XRN1 YEATS2 YTHDC2 YTHDF1 YTHDF2 YTHDF3 YWHAE YWHAG YWHAH ZC2HC1A ZC3H15 ZDBF2 ZNF280C ZNF326 ZNF598 ZNF622 ZSWIM8

Column: EMBJ-38-e101109-s012.xlsx-Centrosome-satellite_comparison-Unnamed_2
Caption: highly connected proteins could play important roles in both organelles (Appendix Fig S7 and **Table EV10**)  Table EV10  Click here for additional data file
Genes (759): AAR2 AASDHPPT AATF ABCE1 ABLIM1 ABRACL ABTB3 ACTR10 ACTR1A ACTR1B ACTR2 ACTR3 ADSL AGK AHCY AHCYL1 AKAP1 AKAP11 AKIP1 ALDH3A2 ALMS1 ANAPC1 ANK2 ANKHD1-EIF4EBP3 ANKRD17 ANKRD26 ANKRD28 ANKRD52 ANXA1 AP2B1 AP2S1 AP3B1 AP3D1 AP3M1 AP4B1 AP4E1 AP4S1 APBB1 APC ARFGAP3 ARFGEF3 ARHGAP21 ARHGAP29 ARHGEF18 ARHGEF2 ARID1B ARPC3 ARRB2 ATAD3A ATG2B ATP5MG ATP6V1B1 ATXN10 AURKA AURKB BAG2 BAG3 BAIAP2L1 BANF1 BCKDHB BCL10 BCR BICD2 BLOC1S1 BSN BTF3 BTRC C1orf35 C2CD3 CACYBP CAD CALM2 CALR CAMK2B CAMK2D CAMSAP1 CAMSAP2 CAMSAP3 CARHSP1 CARMIL1 CC2D1A CCDC102A CCDC112 CCDC124 CCDC138 CCDC14 CCDC18 CCDC22 CCDC66 CCDC77 CCDC85C CCHCR1 CCNB1 CCNB2 CCP110 CCSER2 CCT2 CCT3 CCT4 CCT5 CCT6A CCT7 CCT8 CCZ1B CDC123 CDC37 CDK4 CENPH CEP104 CEP120 CEP128 CEP131 CEP135 CEP15 CEP152 CEP162 CEP164 CEP170 CEP170B CEP192 CEP20 CEP290 CEP295 CEP350 CEP41 CEP43 CEP44 CEP55 CEP63 CEP72 CEP76 CEP85 CEP85L CEP89 CEP95 CEP97 CETN2 CETN3 CFAP410 CFAP97 CHTOP CIP2A CKAP2 CKAP2L CKAP5 CKB CLASP1 CLASP2 CLIP1 CLTC CNOT1 CNOT10 CNOT11 CNOT3 CNOT7 CNOT9 CNTROB COMMD2 COMMD3 COMMD3-BMI1 COMMD4 COMMD6 COMMD8 COPB2 COPS3 COPS4 CPAP CPVL CRK CRKL CRTC3 CRYBG3 CSK CSNK1A1 CSNK1D CSNK2A2 CSPP1 CSRP2 CTNNB1 CTNND1 CTSV CTTNBP2NL CUL1 CYB5R3 CYLD DAPK3 DBT DCAF7 DCDC2 DCLK1 DCLK2 DCP1B DCPH1 DCTN1 DCTN2 DCTN3 DCTN4 DCTN5 DCTN6 DDOST DDX23 DDX24 DDX3Y DDX47 DDX54 DDX56 DEPDC1B DHX35 DIAPH3 DLG5 DLGAP5 DNAAF2 DNAJA1 DNAJA2 DNAJB6 DNM2 DNMBP DRG2 DSP DVL1 DVL2 DVL3 DYNC1H1 DYNC1I2 DYNC1LI1 DYNC1LI2 ECD ECH1 EDC3 EIF4ENIF1 ELAC2 EML1 EML4 ENAH ENO2 ENTR1 EPPK1 ERC1 ERLIN2 ERVK3-1 EXOC4 FAAP20 FAM161A FANCI FBXO22 FBXW11 FERMT2 FKBP15 FKBP4 FLII FOXO3 FSD1 GAS2L3 GEN1 GFPT1 GIGYF1 GIGYF2 GLMN GLUD1 GLUD2 GNL3 GOPC GPATCH1 GPC4 GPI GPS1 GPS2 GPX1 GPX4 GRB2 GRIP1 GRM5 GSE1 GTPBP1 GTSE1 GYS1 HAUS1 HAUS2 HAUS3 HAUS4 HAUS5 HAUS6 HAUS7 HAUS8 HBS1L HDAC3 HERC2 HINT1 HMGB2 HMGN1 HMGN3 HMMR HS1BP3 HSBP1 HSDL2 HSPA1B HSPA1L HSPH1 HTATSF1 HYOU1 HYPK IARS2 IBTK IDH3B IFT57 IFT74 IFT81 IGF2BP2 INA INO80B IPMK IPO11 IPO4 IPO5 IPO7 IPO8 IPO9 IRAK1 IRF5 ISOC1 ITSN2 JUP KANK2 KATNA1 KCTD12 KDELR2 KDM1A KEAP1 KIAA0586 KIAA0753 KIAA1217 KIAA1671 KIF14 KIF1A KIF1B KIF23 KIF2A KIF2C KIF7 KIZ KLC1 KLC2 KLC4 KLHL9 KNL1 KNSTRN LARP1B LASP1 LATS1 LATS2 LIMCH1 LIMD1 LMO7 LRRC2 LRRC47 LRRC49 LSM14B LTV1 LUC7L2 LUZP1 LZTS2 LZTS3 MAGED1 MAP1S MAP2 MAP2K1 MAP4K4 MAP7 MAP7D1 MAP7D2 MAP7D3 MAP9 MAPK1IP1L MAPK9 MAPRE1 MAPRE2 MAPRE3 MAPT MARK2 MB21D2 MCM10 MCM2 MCTS1 MED4 MGST3 MIB1 MICAL3 MIIP MIS18A MIS18BP1 MLEC MLLT10 MOB2 MOB4 MPHOSPH9 MRE11 MRTFA MTAP MTMR6 MTPN MTUS1 MYCBPAP NAA10 NAA15 NACA NAP1L1 NAP1L4 NARS1 NAV1 NBR1 NCAPD2 NCAPH NCBP3 NCK2 NCKAP1 NCKAP5L NCKIPSD NCOR1 NCS1 NDC80 NDE1 NDEL1 NDUFA5 NEBL NECAP2 NEDD1 NEK1 NEK2 NEURL4 NIN NKRF NMD3 NME7 NMT1 NOB1 NOL10 NOL11 NOP58 NPHP4 NPLOC4 NR3C1 NRBF2 NSA2 NT5C2 NUDC NUDCD2 NUDCD3 NUP155 NUP205 NUP58 NUP88 NVL OBI1 OCRL ODF2 ODF2L OFD1 OGA P4HB PAFAH1B1 PALLD PALS1 PAPOLG PARD3 PASK PAWR PCM1 PCNT PDCD11 PDCD2L PDCD5 PDCL PDCL3 PDHA1 PDIA3 PDLIM5 PDLIM7 PDZD11 PEA15 PELO PFDN1 PFDN2 PFDN4 PFDN5 PFDN6 PHACTR4 PHF21A PHIP PHLDB2 PIBF1 PIK3C2A PIN1 PKN2 PLEKHA5 PLEKHA7 PLEKHG1 PLK1 PLK4 PMPCB POC1A POC1B POC5 PPP1CA PPP1R13B PPP1R21 PPP2R3C PPP6C PPP6R1 PPP6R3 PRC1 PRKACA PRKCI PRMT3 PROSER3 PRPF38B PRPS1 PRRC2B PSMC4 PSMD14 PSMD7 PSMG1 PTPN12 PTPN13 PUS1 PWP2 R3HCC1L RAB11B RAB11FIP1 RAB18 RAB2A RAB35 RAB3IP RAB5B RAB7A RAB8A RABL6 RAD23B RAD50 RAE1 RALY RAPGEF6 RASSF8 RAVER1 RBFOX2 RBM14-RBM4 RBM15 RBMX RBSN RCOR1 RCOR3 RELA RFC5 RGPD1 RGPD3 RIMOC1 RIOK1 RIOK2 RIPK2 RNH1 RPAP2 RPAP3 RPF2 RPGRIP1L RRM1 RRM2 RTL9 RTTN SACK1B SACK1D SACK1H SAMD4B SAMHD1 SASS6 SAV1 SCLT1 SCRIB SCYL2 SDAD1 SDCBP SDHC SEC16A SEC23A SEC23B SEC23IP SEC24B SEC24C SECISBP2 SENP3 SETD7 SH3GLB2 SH3RF1 SHC1 SHKBP1 SIPA1L1 SIPA1L2 SIPA1L3 SIRT1 SIRT2 SKA1 SKA2 SKA3 SLAIN2 SLC25A12 SLFN11 SLTM SMAP2 SMARCAD1 SMC2 SMG5 SMG7 SMG9 SNAP47 SNAPIN SNU13 SNX17 SNX27 SNX30 SORBS1 SPAG5 SPART SPATA2 SPATA24 SPATA2L SPATS2 SPATS2L SPC24 SPICE1 SPTBN5 SQSTM1 SRA1 SRBD1 SRP72 SRP9 SRPK1 SRSF10 SRSF2 SSBP1 SSR3 SSRP1 SSX2IP STK26 STK3 STK4 STUB1 STXBP4 SUGT1 SUPT16H SVIL SYNM TAB1 TAB2 TAF12 TAF2 TALDO1 TANC1 TARBP1 TBC1D19 TBC1D2B TBC1D31 TBCE TBCEL TBK1 TBL1XR1 TBL3 TCHP TCP1 TDRD3 TEX9 TFRC TIMM23B TJP1 TJP2 TMEM160 TMEM209 TMEM256 TMSB10 TNIP1 TNPO1 TNRC6A TNRC6B TNRC6C TOGARAM1 TOP2A TOP2B TOP3B TOX3 TP53 TP53BP2 TPGS1 TRA2B TRIM26 TRIM36 TRIM37 TRIM41 TRIM62 TRIM9 TRIO TRIP12 TRIP6 TROAP TSFM TSNAX TSR1 TTC28 TTF2 TTK TTLL12 TUBGCP2 TUBGCP3 TXLNA TXLNG TXNDC9 TYMS UBR4 UNC45A UPF1 UQCRC1 USP36 USP54 UXT VARS1 VBP1 VCPIP1 VN1R5 VPS33A VPS33B VPS45 VPS50 VPS51 WASHC1 WASHC2A WASHC2C WASHC3 WASHC4 WASHC5 WDCP WDR45 WDR62 WDR83 WRAP73 XIAP XPC XRN1 YEATS2 YTHDC2 YTHDF1 YTHDF2 YTHDF3 YWHAE YWHAG YWHAH ZC2HC1A ZC3H15 ZDBF2 ZNF280C ZNF326 ZNF598 ZNF622 ZSWIM8

Column: EMBJ-38-e101109-s012.xlsx-Centrosome-satellite_comparison-Unnamed_5
Caption: highly connected proteins could play important roles in both organelles (Appendix Fig S7 and **Table EV10**)  Table EV10  Click here for additional data file
Genes (1379): AAAS AAK1 AAR2 AASDHPPT AATF ABCC1 ABCC5 ABCD3 ABCE1 ABHD12 ABLIM1 ABRACL ABTB3 ACBD3 ACSL3 ACTR10 ACTR1A ACTR1B ACTR2 ACTR3 ADCY9 ADD1 ADD3 ADGRL2 ADIPOR2 ADSL AGK AGPAT1 AHCY AHCYL1 AHI1 AIP AKAP1 AKAP11 AKAP5 AKIP1 AKT2 AKTIP ALDH3A2 ALG3 ALG6 ALG9 ALMS1 ANAPC1 ANAPC5 ANK2 ANKHD1-EIF4EBP3 ANKLE2 ANKRD17 ANKRD26 ANKRD28 ANKRD52 ANKS6 ANO6 ANXA1 AP2B1 AP2S1 AP3B1 AP3D1 AP3M1 AP4B1 AP4E1 AP4S1 APBB1 APC APMAP APOL2 APP ARCN1 ARFGAP2 ARFGAP3 ARFGEF3 ARFIP1 ARGLU1 ARHGAP1 ARHGAP21 ARHGAP29 ARHGEF18 ARHGEF2 ARID1B ARL6IP5 ARPC3 ARRB2 ASIC1 ASPH ATAD3A ATG2B ATP11C ATP13A1 ATP1A1 ATP2A2 ATP2B1 ATP2B4 ATP5MG ATP6AP1 ATP6AP2 ATP6V0A1 ATP6V1B1 ATP6V1F ATP7A ATXN10 AUP1 AURKA AURKB B9D1 B9D2 BAG2 BAG3 BAIAP2 BAIAP2L1 BANF1 BCAP31 BCKDHB BCL10 BCR BET1 BET1L BICD1 BICD2 BIRC6 BLOC1S1 BLZF1 BRI3BP BSDC1 BSN BTF3 BTRC C18orf32 C19orf25 C1orf35 C2CD3 CACHD1 CACNA1A CACTIN CACYBP CAD CALM2 CALR CALU CAMK2B CAMK2D CAMLG CAMSAP1 CAMSAP2 CAMSAP3 CANX CAPZA1 CAPZA2 CARHSP1 CARMIL1 CASK CAV1 CBARP CBL CC2D1A CCAR2 CCDC102A CCDC112 CCDC124 CCDC138 CCDC14 CCDC18 CCDC22 CCDC47 CCDC57 CCDC61 CCDC66 CCDC77 CCDC85C CCDC92 CCHCR1 CCNB1 CCNB2 CCP110 CCSER2 CCT2 CCT3 CCT4 CCT5 CCT6A CCT7 CCT8 CCZ1B CD2AP CD99 CD99L2 CDC123 CDC25C CDC37 CDCA2 CDCA3 CDK4 CDKAL1 CEMIP2 CENPH CEP104 CEP120 CEP128 CEP131 CEP135 CEP15 CEP152 CEP162 CEP164 CEP170 CEP170B CEP192 CEP20 CEP290 CEP295 CEP350 CEP41 CEP43 CEP44 CEP55 CEP57L1 CEP63 CEP72 CEP76 CEP85 CEP85L CEP89 CEP95 CEP97 CERS1 CERS2 CETN2 CETN3 CFAP410 CFAP97 CHD8 CHID1 CHMP7 CHP1 CHPT1 CHTOP CIP2A CISD2 CKAP2 CKAP2L CKAP4 CKAP5 CKB CLASP1 CLASP2 CLCC1 CLCN7 CLGN CLINT1 CLIP1 CLNS1A CLPTM1L CLTC CNIH4 CNNM2 CNNM3 CNOT1 CNOT10 CNOT11 CNOT3 CNOT7 CNOT9 CNPY2 CNTROB COG3 COLGALT1 COMMD2 COMMD3 COMMD3-BMI1 COMMD4 COMMD6 COMMD8 COPA COPB1 COPB2 COPE COPG1 COPS3 COPS4 COPZ1 CPD CPNE8 CPVL CRK CRKL CRTC3 CRYBG3 CSK CSNK1A1 CSNK1D CSNK1E CSNK2A2 CSPP1 CSRP2 CSTPP1 CTBP1 CTNNB1 CTNND1 CTSV CTTNBP2NL CUL1 CUL4B CXADR CYB5R3 CYLD CYP51A1 DAD1 DAPK3 DBT DCAF7 DCDC2 DCLK1 DCLK2 DCP1B DCPH1 DCTN1 DCTN2 DCTN3 DCTN4 DCTN5 DCTN6 DDOST DDRGK1 DDX23 DDX24 DDX3Y DDX47 DDX54 DDX56 DEPDC1B DERL2 DGKE DHCR7 DHRS7 DHX30 DHX35 DIAPH3 DLG1 DLG5 DLGAP5 DNAAF10 DNAAF2 DNAJA1 DNAJA2 DNAJB11 DNAJB6 DNAJC1 DNAJC10 DNAJC3 DNAJC7 DNM2 DNMBP DPY19L3 DRG2 DSC2 DSG2 DSP DST DVL1 DVL2 DVL3 DYNC1H1 DYNC1I2 DYNC1LI1 DYNC1LI2 DYNC2I1 DYNC2I2 DYNLL1 DYNLL2 DYNLRB1 DYNLT2B EBAG9 EBP ECD ECH1 EDC3 EFNB1 EFNB2 EFR3B EHBP1 EI24 EIF2AK3 EIF4ENIF1 ELAC2 ELF2 EMC1 EMC10 EMC2 EMC3 EMC4 EMC6 EMC7 EMC8 EMD EML1 EML4 EMSY ENAH ENO2 ENTR1 EPB41L1 EPB41L5 EPHA2 EPHA7 EPPK1 EPS15 ERAP2 ERBIN ERC1 ERGIC2 ERLEC1 ERLIN2 ERO1A ERO1B ERP29 ERVK3-1 ESS2 ESYT1 ESYT2 ETFA ETFB EXOC3 EXOC4 F11R FAAP20 FADS2 FAM161A FAM171A1 FAM171A2 FAM171B FAM91A1 FANCI FBXO22 FBXW11 FERMT2 FKBP10 FKBP15 FKBP2 FKBP4 FKBP8 FLII FLOT1 FLOT2 FLVCR1 FNDC3A FOXO3 FSD1 FTSJ1 FZD6 GAB1 GANAB GARRE1 GAS2L3 GCC1 GEN1 GFPT1 GIGYF1 GIGYF2 GKAP1 GLMN GLUD1 GLUD2 GNAO1 GNL3 GOLGA5 GOPC GORAB GORASP2 GOSR1 GOSR2 GPAT4 GPATCH1 GPC4 GPHRA GPI GPR107 GPR108 GPRC5A GPS1 GPS2 GPX1 GPX4 GRAMD1A GRB2 GRIP1 GRM5 GSE1 GTPBP1 GTSE1 GYS1 HACD3 HAUS1 HAUS2 HAUS3 HAUS4 HAUS5 HAUS6 HAUS7 HAUS8 HBS1L HCFC1 HDAC3 HECTD1 HERC2 HGS HINT1 HLA-A HM13 HMGB2 HMGN1 HMGN3 HMMR HMOX2 HOOK3 HS1BP3 HSBP1 HSD17B4 HSDL2 HSP90AA1 HSP90AB1 HSP90B1 HSPA12A HSPA1B HSPA1L HSPA2 HSPA4 HSPA5 HSPA6 HSPA8 HSPBP1 HSPH1 HTATSF1 HYOU1 HYPK IARS2 IBTK IDH3B IFT20 IFT22 IFT54 IFT57 IFT74 IFT81 IGF2BP2 IGF2R IKBIP INA INO80B INSR INVS IPMK IPO11 IPO4 IPO5 IPO7 IPO8 IPO9 IQCB1 IQSEC1 IRAK1 IRF5 IRS4 ISCA1 ISOC1 ITGA6 ITGB1 ITM2C ITSN2 JAG2 JPH1 JUP KANK2 KATNA1 KCNC4 KCTD12 KDELR2 KDM1A KEAP1 KIAA0319L KIAA0586 KIAA0753 KIAA1217 KIAA1328 KIAA1549 KIAA1671 KIDINS220 KIF14 KIF1A KIF1B KIF23 KIF2A KIF2C KIF7 KIFBP KIRREL1 KIZ KLC1 KLC2 KLC4 KLF12 KLHL9 KMT2A KNL1 KNSTRN KRTCAP2 KTN1 LARP1B LASP1 LATS1 LATS2 LBR LCA5 LEMD3 LIMCH1 LIMD1 LIN54 LMAN1 LMBR1L LMF2 LMO7 LNPEP LNPK LONP1 LPCAT3 LRBA LRIF1 LRP2 LRPAP1 LRRC2 LRRC47 LRRC49 LRRC59 LRRCC1 LSG1 LSM14B LSR LTV1 LUC7L2 LUZP1 LYN LZTS2 MACO1 MAGED1 MAGT1 MANF MAP1S MAP2 MAP2K1 MAP4K4 MAP7 MAP7D1 MAP7D2 MAP7D3 MAP9 MAPK1IP1L MAPK9 MAPRE1 MAPRE2 MAPRE3 MAPT MARK2 MARK3 MARVELD2 MASTL MB21D2 MBOAT2 MBOAT7 MCAM MCM10 MCM2 MCTS1 MED29 MED4 MESD MGST3 MIA3 MIB1 MICAL3 MIIP MINPP1 MIS18A MIS18BP1 MKS1 MLEC MLLT10 MMGT1 MOB2 MOB4 MOCS2 MOGS MOSPD2 MPHOSPH9 MPP7 MRE11 MRTFA MTAP MTCH2 MTDH MTMR6 MTPN MTR MTUS1 MYCBPAP MYO9A NAA10 NAA15 NACA NAP1L1 NAP1L4 NARS1 NAV1 NBR1 NCAPD2 NCAPH NCBP3 NCK2 NCKAP1 NCKAP5L NCKIPSD NCLN NCOA2 NCOR1 NCS1 NDC1 NDC80 NDE1 NDEL1 NDRG1 NDUFA5 NDUFS3 NEBL NECAP2 NECTIN2 NEDD1 NEK1 NEK2 NEK4 NENF NEURL4 NFRKB NIBAN2 NIN NKRF NMD3 NME7 NMT1 NNT NOB1 NOL10 NOL11 NOP58 NOTCH1 NOTCH2 NPHP1 NPHP4 NPLOC4 NR3C1 NRBF2 NRBP1 NSA2 NSDHL NT5C2 NUCB2 NUDC NUDCD2 NUDCD3 NUF2 NUFIP2 NUMB NUP107 NUP133 NUP155 NUP205 NUP210 NUP50 NUP58 NUP88 NUP98 NVL OBI1 OCIAD1 OCLN OCRL ODF2 ODF2L OFD1 OGA OGT ORMDL3 OS9 OSBPL11 OSBPL8 P3H1 P4HA1 P4HB PACSIN2 PAFAH1B1 PAK4 PALD1 PALLD PALM PALS1 PANX1 PAPOLG PARD3 PASK PAWR PCBP3 PCM1 PCNT PDCD11 PDCD2L PDCD5 PDCL PDCL3 PDHA1 PDIA3 PDIA4 PDIA6 PDLIM5 PDLIM7 PDXDC1 PDZD11 PDZD8 PDZRN3 PEA15 PELO PFDN1 PFDN2 PFDN4 PFDN5 PFDN6 PGRMC1 PGRMC2 PHACTR4 PHF21A PHIP PHLDB2 PIBF1 PIGK PIGS PIGT PIGU PIH1D1 PIK3C2A PIK3R1 PIN1 PKMYT1 PKN2 PKP2 PKP4 PLD3 PLEKHA1 PLEKHA5 PLEKHA7 PLEKHG1 PLK1 PLK4 PLOD1 PLOD2 PLOD3 PMPCB PMS1 POC1A POC1B POC5 PODXL POFUT1 POGLUT3 POLR2E POLR2M POMK POR PPFIBP1 PPIB PPP1CA PPP1R13B PPP1R21 PPP1R9B PPP2R1A PPP2R2A PPP2R2B PPP2R3C PPP6C PPP6R1 PPP6R3 PRAF2 PRC1 PREB PRKACA PRKCI PRKCSH PRMT3 PROSER3 PRPF38B PRPS1 PRPS2 PRRC2B PRRT3 PSMC3 PSMC4 PSMD1 PSMD14 PSMD2 PSMD4 PSMD7 PSMG1 PTAR1 PTDSS1 PTDSS2 PTPN1 PTPN12 PTPN13 PTPN2 PUS1 PWP2 PYCR1 PYCR2 R3HCC1L RAB11B RAB11FIP1 RAB18 RAB1A RAB2A RAB35 RAB3IP RAB5B RAB6A RAB7A RAB8A RABEP1 RABL3 RABL6 RAD23B RAD50 RAE1 RAI14 RALGAPA1 RALY RAPGEF6 RASAL2 RASSF8 RAVER1 RBFOX2 RBM14-RBM4 RBM15 RBMX RBSN RCN1 RCN2 RCOR1 RCOR3 REEP4 RELA RELL1 RER1 RETREG1 RFC5 RFT1 RGPD1 RGPD3 RHBDD2 RHBDD3 RHOA RIMOC1 RINT1 RIOK1 RIOK2 RIPK2 RNH1 ROR2 RPAP2 RPAP3 RPF2 RPGR RPGRIP1L RPN1 RPN2 RRM1 RRM2 RTL9 RTN3 RTN4 RTTN RUSF1 RUVBL1 SACK1B SACK1D SACK1H SAMD4B SAMD8 SAMHD1 SASS6 SAV1 SCAMP1 SCAMP3 SCARB1 SCD SCD5 SCFD1 SCLT1 SCRIB SCYL2 SCYL3 SDAD1 SDCBP SDCCAG8 SDF2L1 SDHC SEC11A SEC16A SEC22B SEC23A SEC23B SEC23IP SEC24A SEC24B SEC24C SEC63 SECISBP2 SEL1L SELENOF SELENOH SEMA6A SENP2 SENP3 SERPINH1 SETD7 SGPL1 SH3GLB2 SH3KBP1 SH3RF1 SHC1 SHISA2 SHKBP1 SIGMAR1 SIL1 SIPA1L1 SIPA1L2 SIPA1L3 SIRT1 SIRT2 SKA1 SKA2 SKA3 SLAIN2 SLC12A2 SLC12A4 SLC12A7 SLC19A1 SLC1A3 SLC1A4 SLC1A5 SLC20A1 SLC20A2 SLC25A12 SLC29A1 SLC30A1 SLC30A5 SLC30A6 SLC33A1 SLC35F2 SLC38A1 SLC38A2 SLC39A10 SLC39A14 SLC39A6 SLC3A2 SLC4A7 SLC5A6 SLC6A15 SLC6A6 SLC6A8 SLC6A9 SLC75A1 SLC7A2 SLC7A5 SLC9A1 SLCO4A1 SLCO4C1 SLFN11 SLTM SMAP2 SMARCAD1 SMC2 SMG5 SMG7 SMG9 SMPD4 SNAP23 SNAP47 SNAPIN SNU13 SNX17 SNX19 SNX27 SNX30 SNX9 SOAT1 SORBS1 SPAG5 SPART SPATA2 SPATA24 SPATA2L SPATS2 SPATS2L SPC24 SPC25 SPCS1 SPCS2 SPCS3 SPEN SPICE1 SPRY4 SPTBN5 SQSTM1 SRA1 SRBD1 SRGAP2 SRP72 SRP9 SRPK1 SRPRA SRPRB SRSF10 SRSF2 SSBP1 SSR1 SSR3 SSRP1 SSX2IP ST7 STAM STAM2 STEAP3 STIM1 STIM2 STIP1 STK26 STK3 STK4 STOM STRN4 STT3B STUB1 STX10 STX12 STX18 STX5 STX6 STX7 STX8 STXBP4 SUGT1 SUN1 SUPT16H SURF4 SVIL SYAP1 SYNM SYNRG TAB1 TAB2 TAF12 TAF2 TALDO1 TANC1 TANK TARBP1 TASOR TBC1D15 TBC1D19 TBC1D22B TBC1D2B TBC1D31 TBC1D5 TBCE TBCEL TBK1 TBL1XR1 TBL2 TBL3 TCHP TCP1 TDRD3 TENM1 TEX2 TEX264 TEX9 TFRC THEM6 TIGAR TIMM23B TJP1 TJP2 TLCD1 TLCD2 TMCO1 TMED10 TMED2 TMED9 TMEM109 TMEM115 TMEM120B TMEM160 TMEM161A TMEM209 TMEM214 TMEM237 TMEM256 TMEM35B TMEM38B TMEM43 TMEM51 TMEM87A TMEM9 TMF1 TMPO TMSB10 TMTC3 TMX1 TMX3 TMX4 TNIP1 TNPO1 TNRC6A TNRC6B TNRC6C TOGARAM1 TOP2A TOP2B TOP3B TOR1A TOR1AIP1 TOR1AIP2 TOX3 TP53 TP53BP2 TP53I11 TPGS1 TRA2B TRIM13 TRIM2 TRIM26 TRIM36 TRIM37 TRIM41 TRIM62 TRIM9 TRIO TRIP11 TRIP12 TRIP6 TROAP TSFM TSNAX TSR1 TTC1 TTC12 TTC13 TTC28 TTC4 TTF2 TTK TTLL12 TTLL4 TTLL5 TUBA1A TUBA1C TUBA8 TUBAL3 TUBB TUBB2B TUBB4A TUBB4B TUBGCP2 TUBGCP3 TXLNA TXLNG TXNDC16 TXNDC5 TXNDC9 TYMS UBE2G2 UBE2J1 UBE2O UBIAD1 UBR4 UBXN4 UGGT1 UGGT2 UGT8 UNC45A UNC5B UNC5C UNC93B1 UPF1 UQCRC1 URI1 USO1 USP22 USP36 USP54 UTRN UXT VAMP2 VAMP3 VAMP4 VAMP7 VAMP8 VANGL1 VANGL2 VAPA VAPB VARS1 VAT1 VBP1 VCPIP1 VEZT VKORC1L1 VMA12 VMA21 VMA22 VMP1 VN1R5 VPS33A VPS33B VPS45 VPS50 VPS51 VRK2 WAPL WASHC1 WASHC2C WASHC3 WASHC4 WASHC5 WDCP WDR11 WDR41 WDR45 WDR6 WDR62 WDR77 WDR81 WDR83 WLS WRAP73 XIAP XPC XRN1 YARS2 YEATS2 YES1 YIF1A YKT6 YTHDC2 YTHDF1 YTHDF2 YTHDF3 YWHAE YWHAG YWHAH ZBTB21 ZC2HC1A ZC3H14 ZC3H15 ZC3HAV1 ZDBF2 ZDHHC20 ZDHHC5 ZMPSTE24 ZNF280C ZNF318 ZNF326 ZNF598 ZNF622 ZSWIM8

Column: EMBJ-38-e101109-s012.xlsx-Centrosome-satellite_comparison-Unnamed_6
Caption: highly connected proteins could play important roles in both organelles (Appendix Fig S7 and **Table EV10**)  Table EV10  Click here for additional data file
Genes (1383): AAAS AAK1 AAR2 AASDHPPT AATF ABCC1 ABCC5 ABCD3 ABCE1 ABHD12 ABLIM1 ABRACL ABTB3 ACBD3 ACSL3 ACTR10 ACTR1A ACTR1B ACTR2 ACTR3 ADCY9 ADD1 ADD3 ADGRL2 ADIPOR2 ADSL AGK AGPAT1 AHCY AHCYL1 AHI1 AIP AKAP1 AKAP11 AKAP5 AKIP1 AKT2 AKTIP ALDH3A2 ALG3 ALG6 ALG9 ALMS1 ANAPC1 ANAPC5 ANK2 ANKHD1-EIF4EBP3 ANKLE2 ANKRD17 ANKRD26 ANKRD28 ANKRD52 ANKS6 ANO6 ANXA1 AP2B1 AP2S1 AP3B1 AP3D1 AP3M1 AP4B1 AP4E1 AP4S1 APBB1 APC APMAP APOL2 APP ARCN1 ARFGAP2 ARFGAP3 ARFGEF3 ARFIP1 ARGLU1 ARHGAP1 ARHGAP21 ARHGAP29 ARHGEF18 ARHGEF2 ARID1B ARL6IP5 ARPC3 ARRB2 ASIC1 ASPH ATAD3A ATG2B ATP11C ATP13A1 ATP1A1 ATP2A2 ATP2B1 ATP2B4 ATP5MG ATP6AP1 ATP6AP2 ATP6V0A1 ATP6V1B1 ATP6V1F ATP7A ATXN10 AUP1 AURKA AURKB B9D1 B9D2 BAG2 BAG3 BAIAP2 BAIAP2L1 BANF1 BCAP31 BCKDHB BCL10 BCR BET1 BET1L BICD1 BICD2 BIRC6 BLOC1S1 BLZF1 BRI3BP BSDC1 BSN BTF3 BTRC C18orf32 C19orf25 C1orf35 C2CD3 CACHD1 CACNA1A CACTIN CACYBP CAD CALM2 CALR CALU CAMK2B CAMK2D CAMLG CAMSAP1 CAMSAP2 CAMSAP3 CANX CAPZA1 CAPZA2 CARHSP1 CARMIL1 CASK CAV1 CBARP CBL CC2D1A CCAR2 CCDC102A CCDC112 CCDC124 CCDC138 CCDC14 CCDC18 CCDC22 CCDC47 CCDC57 CCDC61 CCDC66 CCDC77 CCDC85C CCDC92 CCHCR1 CCNB1 CCNB2 CCP110 CCSER2 CCT2 CCT3 CCT4 CCT5 CCT6A CCT7 CCT8 CCZ1B CD2AP CD99 CD99L2 CDC123 CDC25C CDC37 CDCA2 CDCA3 CDK4 CDKAL1 CEMIP2 CENPH CEP104 CEP120 CEP128 CEP131 CEP135 CEP15 CEP152 CEP162 CEP164 CEP170 CEP170B CEP192 CEP20 CEP290 CEP295 CEP350 CEP41 CEP43 CEP44 CEP55 CEP57L1 CEP63 CEP72 CEP76 CEP85 CEP85L CEP89 CEP95 CEP97 CERS1 CERS2 CETN2 CETN3 CFAP410 CFAP97 CHD8 CHID1 CHMP7 CHP1 CHPT1 CHTOP CIP2A CISD2 CKAP2 CKAP2L CKAP4 CKAP5 CKB CLASP1 CLASP2 CLCC1 CLCN7 CLGN CLINT1 CLIP1 CLNS1A CLPTM1L CLTC CNIH4 CNNM2 CNNM3 CNOT1 CNOT10 CNOT11 CNOT3 CNOT7 CNOT9 CNPY2 CNTROB COG3 COLGALT1 COMMD2 COMMD3 COMMD3-BMI1 COMMD4 COMMD6 COMMD8 COPA COPB1 COPB2 COPE COPG1 COPS3 COPS4 COPZ1 CPAP CPD CPNE8 CPVL CRK CRKL CRTC3 CRYBG3 CSK CSNK1A1 CSNK1D CSNK1E CSNK2A2 CSPP1 CSRP2 CSTPP1 CTBP1 CTNNB1 CTNND1 CTSV CTTNBP2NL CUL1 CUL4B CXADR CYB5R3 CYLD CYP51A1 DAD1 DAPK3 DBT DCAF7 DCDC2 DCLK1 DCLK2 DCP1B DCPH1 DCTN1 DCTN2 DCTN3 DCTN4 DCTN5 DCTN6 DDOST DDRGK1 DDX23 DDX24 DDX3Y DDX47 DDX54 DDX56 DEPDC1B DERL2 DGKE DHCR7 DHRS7 DHX30 DHX35 DIAPH3 DLG1 DLG5 DLGAP5 DNAAF10 DNAAF2 DNAJA1 DNAJA2 DNAJB11 DNAJB6 DNAJC1 DNAJC10 DNAJC3 DNAJC7 DNM2 DNMBP DPY19L3 DRG2 DSC2 DSG2 DSP DST DVL1 DVL2 DVL3 DYNC1H1 DYNC1I2 DYNC1LI1 DYNC1LI2 DYNC2I1 DYNC2I2 DYNLL1 DYNLL2 DYNLRB1 DYNLT2B EBAG9 EBP ECD ECH1 EDC3 EFNB1 EFNB2 EFR3B EHBP1 EI24 EIF2AK3 EIF4ENIF1 ELAC2 ELF2 EMC1 EMC10 EMC2 EMC3 EMC4 EMC6 EMC7 EMC8 EMD EML1 EML4 EMSY ENAH ENO2 ENTR1 EPB41L1 EPB41L5 EPHA2 EPHA7 EPPK1 EPS15 ERAP2 ERBIN ERC1 ERGIC2 ERLEC1 ERLIN2 ERO1A ERO1B ERP29 ERVK3-1 ESS2 ESYT1 ESYT2 ETFA ETFB EXOC3 EXOC4 F11R FAAP20 FADS2 FAM161A FAM171A1 FAM171A2 FAM171B FAM91A1 FANCI FBXO22 FBXW11 FERMT2 FKBP10 FKBP15 FKBP2 FKBP4 FKBP8 FLII FLOT1 FLOT2 FLVCR1 FNDC3A FOXO3 FSD1 FTSJ1 FZD6 GAB1 GANAB GARRE1 GAS2L3 GCC1 GEN1 GFPT1 GIGYF1 GIGYF2 GKAP1 GLMN GLUD1 GLUD2 GNAO1 GNL3 GOLGA5 GOPC GORAB GORASP2 GOSR1 GOSR2 GPAT4 GPATCH1 GPC4 GPHRA GPI GPR107 GPR108 GPRC5A GPS1 GPS2 GPX1 GPX4 GRAMD1A GRB2 GRIP1 GRM5 GSE1 GTPBP1 GTSE1 GYS1 HACD3 HAUS1 HAUS2 HAUS3 HAUS4 HAUS5 HAUS6 HAUS7 HAUS8 HBS1L HCFC1 HDAC3 HECTD1 HERC2 HGS HINT1 HLA-A HM13 HMGB2 HMGN1 HMGN3 HMMR HMOX2 HOOK3 HS1BP3 HSBP1 HSD17B4 HSDL2 HSP90AA1 HSP90AB1 HSP90B1 HSPA12A HSPA1B HSPA1L HSPA2 HSPA4 HSPA5 HSPA6 HSPA8 HSPBP1 HSPH1 HTATSF1 HYOU1 HYPK IARS2 IBTK IDH3B IFT20 IFT22 IFT54 IFT57 IFT74 IFT81 IGF2BP2 IGF2R IKBIP INA INO80B INSR INVS IPMK IPO11 IPO4 IPO5 IPO7 IPO8 IPO9 IQCB1 IQSEC1 IRAK1 IRF5 IRS4 ISCA1 ISOC1 ITGA6 ITGB1 ITM2C ITSN2 JAG2 JPH1 JUP KANK2 KATNA1 KCNC4 KCTD12 KDELR2 KDM1A KEAP1 KIAA0319L KIAA0586 KIAA0753 KIAA1217 KIAA1328 KIAA1549 KIAA1671 KIDINS220 KIF14 KIF1A KIF1B KIF23 KIF2A KIF2C KIF7 KIFBP KIRREL1 KIZ KLC1 KLC2 KLC4 KLF12 KLHL9 KMT2A KNL1 KNSTRN KRTCAP2 KTN1 LARP1B LASP1 LATS1 LATS2 LBR LCA5 LEMD3 LIMCH1 LIMD1 LIN54 LMAN1 LMBR1L LMF2 LMO7 LNPEP LNPK LONP1 LPCAT1 LPCAT3 LRBA LRIF1 LRP2 LRPAP1 LRRC2 LRRC47 LRRC49 LRRC59 LRRCC1 LSG1 LSM14B LSR LTV1 LUC7L2 LUZP1 LYN LZTS2 LZTS3 MACO1 MAGED1 MAGT1 MANF MAP1S MAP2 MAP2K1 MAP4K4 MAP7 MAP7D1 MAP7D2 MAP7D3 MAP9 MAPK1IP1L MAPK9 MAPRE1 MAPRE2 MAPRE3 MAPT MARK2 MARK3 MARVELD2 MASTL MB21D2 MBOAT2 MBOAT7 MCAM MCM10 MCM2 MCTS1 MED29 MED4 MESD MGST3 MIA3 MIB1 MICAL3 MIIP MINPP1 MIS18A MIS18BP1 MKS1 MLEC MLLT10 MMGT1 MOB2 MOB4 MOCS2 MOGS MOSPD2 MPHOSPH9 MPP7 MRE11 MRTFA MTAP MTCH2 MTDH MTMR6 MTPN MTR MTUS1 MYCBPAP MYO9A NAA10 NAA15 NACA NAP1L1 NAP1L4 NARS1 NAV1 NBR1 NCAPD2 NCAPH NCBP3 NCK2 NCKAP1 NCKAP5L NCKIPSD NCLN NCOA2 NCOR1 NCS1 NDC1 NDC80 NDE1 NDEL1 NDRG1 NDUFA5 NDUFS3 NEBL NECAP2 NECTIN2 NEDD1 NEK1 NEK2 NEK4 NENF NEURL4 NFRKB NIBAN2 NIN NKRF NMD3 NME7 NMT1 NNT NOB1 NOL10 NOL11 NOP58 NOTCH1 NOTCH2 NPHP1 NPHP4 NPLOC4 NR3C1 NRBF2 NRBP1 NSA2 NSDHL NT5C2 NUCB2 NUDC NUDCD2 NUDCD3 NUF2 NUFIP2 NUMB NUP107 NUP133 NUP155 NUP205 NUP210 NUP50 NUP58 NUP88 NUP98 NVL OBI1 OCIAD1 OCLN OCRL ODF2 ODF2L OFD1 OGA OGT ORMDL3 OS9 OSBPL11 OSBPL8 P3H1 P4HA1 P4HB PACSIN2 PAFAH1B1 PAK4 PALD1 PALLD PALM PALS1 PANX1 PAPOLG PARD3 PASK PAWR PCBP3 PCM1 PCNT PDCD11 PDCD2L PDCD5 PDCL PDCL3 PDHA1 PDIA3 PDIA4 PDIA6 PDLIM5 PDLIM7 PDXDC1 PDZD11 PDZD8 PDZRN3 PEA15 PELO PFDN1 PFDN2 PFDN4 PFDN5 PFDN6 PGRMC1 PGRMC2 PHACTR4 PHF21A PHIP PHLDB2 PIBF1 PIGK PIGS PIGT PIGU PIH1D1 PIK3C2A PIK3R1 PIN1 PKMYT1 PKN2 PKP2 PKP4 PLD3 PLEKHA1 PLEKHA5 PLEKHA7 PLEKHG1 PLK1 PLK4 PLOD1 PLOD2 PLOD3 PMPCB PMS1 POC1A POC1B POC5 PODXL POFUT1 POGLUT3 POLR2E POLR2M POMK POR PPFIBP1 PPIB PPP1CA PPP1R13B PPP1R21 PPP1R9B PPP2R1A PPP2R2A PPP2R2B PPP2R3C PPP6C PPP6R1 PPP6R3 PRAF2 PRC1 PREB PRKACA PRKCI PRKCSH PRMT3 PROSER3 PRPF38B PRPS1 PRPS2 PRRC2B PRRT3 PSMC3 PSMC4 PSMD1 PSMD14 PSMD2 PSMD4 PSMD7 PSMG1 PTAR1 PTDSS1 PTDSS2 PTPN1 PTPN12 PTPN13 PTPN2 PUS1 PWP2 PYCR1 PYCR2 R3HCC1L RAB11B RAB11FIP1 RAB18 RAB1A RAB2A RAB35 RAB3IP RAB5B RAB6A RAB7A RAB8A RABEP1 RABL3 RABL6 RAD23B RAD50 RAE1 RAI14 RALGAPA1 RALY RAPGEF6 RASAL2 RASSF8 RAVER1 RBFOX2 RBM14-RBM4 RBM15 RBMX RBSN RCN1 RCN2 RCOR1 RCOR3 REEP4 RELA RELL1 RER1 RETREG1 RFC5 RFT1 RGPD1 RGPD3 RHBDD2 RHBDD3 RHOA RIMOC1 RINT1 RIOK1 RIOK2 RIPK2 RNH1 ROR2 RPAP2 RPAP3 RPF2 RPGR RPGRIP1L RPN1 RPN2 RRM1 RRM2 RTL9 RTN3 RTN4 RTTN RUSF1 RUVBL1 SACK1B SACK1D SACK1H SAMD4B SAMD8 SAMHD1 SASS6 SAV1 SCAMP1 SCAMP3 SCARB1 SCD SCD5 SCFD1 SCLT1 SCRIB SCYL2 SCYL3 SDAD1 SDCBP SDCCAG8 SDF2L1 SDHC SEC11A SEC16A SEC22B SEC23A SEC23B SEC23IP SEC24A SEC24B SEC24C SEC63 SECISBP2 SEL1L SELENOF SELENOH SEMA6A SENP2 SENP3 SERPINH1 SETD7 SGPL1 SH3GLB2 SH3KBP1 SH3RF1 SHC1 SHISA2 SHKBP1 SIGMAR1 SIL1 SIPA1L1 SIPA1L2 SIPA1L3 SIRT1 SIRT2 SKA1 SKA2 SKA3 SLAIN2 SLC12A2 SLC12A4 SLC12A7 SLC19A1 SLC1A3 SLC1A4 SLC1A5 SLC20A1 SLC20A2 SLC25A12 SLC29A1 SLC30A1 SLC30A5 SLC30A6 SLC33A1 SLC35F2 SLC38A1 SLC38A2 SLC39A10 SLC39A14 SLC39A6 SLC3A2 SLC4A7 SLC5A6 SLC6A15 SLC6A6 SLC6A8 SLC6A9 SLC75A1 SLC7A2 SLC7A5 SLC9A1 SLCO4A1 SLCO4C1 SLFN11 SLTM SMAP2 SMARCAD1 SMC2 SMG5 SMG7 SMG9 SMPD4 SNAP23 SNAP47 SNAPIN SNU13 SNX17 SNX19 SNX27 SNX30 SNX9 SOAT1 SORBS1 SPAG5 SPART SPATA2 SPATA24 SPATA2L SPATS2 SPATS2L SPC24 SPC25 SPCS1 SPCS2 SPCS3 SPEN SPICE1 SPRY4 SPTBN5 SQSTM1 SRA1 SRBD1 SRGAP2 SRP72 SRP9 SRPK1 SRPRA SRPRB SRSF10 SRSF2 SSBP1 SSR1 SSR3 SSRP1 SSX2IP ST7 STAM STAM2 STEAP3 STIM1 STIM2 STIP1 STK26 STK3 STK4 STOM STRN4 STT3B STUB1 STX10 STX12 STX18 STX5 STX6 STX7 STX8 STXBP4 SUGT1 SUN1 SUPT16H SURF4 SVIL SYAP1 SYNM SYNRG TAB1 TAB2 TAF12 TAF2 TALDO1 TANC1 TANK TARBP1 TASOR TBC1D15 TBC1D19 TBC1D22B TBC1D2B TBC1D31 TBC1D5 TBCE TBCEL TBK1 TBL1XR1 TBL2 TBL3 TCHP TCP1 TDRD3 TENM1 TEX2 TEX264 TEX9 TFRC THEM6 TIGAR TIMM23B TJP1 TJP2 TLCD1 TLCD2 TMCO1 TMED10 TMED2 TMED9 TMEM109 TMEM115 TMEM120B TMEM160 TMEM161A TMEM209 TMEM214 TMEM237 TMEM256 TMEM35B TMEM38B TMEM43 TMEM51 TMEM87A TMEM9 TMF1 TMPO TMSB10 TMTC3 TMX1 TMX3 TMX4 TNIP1 TNPO1 TNRC6A TNRC6B TNRC6C TOGARAM1 TOP2A TOP2B TOP3B TOR1A TOR1AIP1 TOR1AIP2 TOX3 TP53 TP53BP2 TP53I11 TPGS1 TRA2B TRIM13 TRIM2 TRIM26 TRIM36 TRIM37 TRIM41 TRIM62 TRIM9 TRIO TRIP11 TRIP12 TRIP6 TROAP TSFM TSNAX TSR1 TTC1 TTC12 TTC13 TTC28 TTC4 TTF2 TTK TTLL12 TTLL4 TTLL5 TUBA1A TUBA1C TUBA8 TUBAL3 TUBB TUBB2B TUBB4A TUBB4B TUBGCP2 TUBGCP3 TXLNA TXLNG TXNDC16 TXNDC5 TXNDC9 TYMS UBE2G2 UBE2J1 UBE2O UBIAD1 UBR4 UBXN4 UGGT1 UGGT2 UGT8 UNC45A UNC5B UNC5C UNC93B1 UPF1 UQCRC1 URI1 USO1 USP22 USP36 USP54 UTRN UXT VAMP2 VAMP3 VAMP4 VAMP7 VAMP8 VANGL1 VANGL2 VAPA VAPB VARS1 VAT1 VBP1 VCPIP1 VEZT VKORC1L1 VMA12 VMA21 VMA22 VMP1 VN1R5 VPS33A VPS33B VPS45 VPS50 VPS51 VRK2 WAPL WASHC1 WASHC2A WASHC2C WASHC3 WASHC4 WASHC5 WDCP WDR11 WDR41 WDR45 WDR6 WDR62 WDR77 WDR81 WDR83 WLS WRAP73 XIAP XPC XRN1 YARS2 YEATS2 YES1 YIF1A YKT6 YTHDC2 YTHDF1 YTHDF2 YTHDF3 YWHAE YWHAG YWHAH ZBTB21 ZC2HC1A ZC3H14 ZC3H15 ZC3HAV1 ZDBF2 ZDHHC20 ZDHHC5 ZMPSTE24 ZNF280C ZNF318 ZNF326 ZNF598 ZNF622 ZSWIM8

Column: EMBJ-38-e101109-s012.xlsx-Centrosome-satellite_comparison-Unnamed_8
Caption: highly connected proteins could play important roles in both organelles (Appendix Fig S7 and **Table EV10**)  Table EV10  Click here for additional data file
Genes (23): CCP110 CEP104 CEP120 CEP128 CEP135 CEP152 CEP164 CEP170 CEP19 CEP44 CEP83 CEP89 CEP97 CETN2 CNTRL CNTROB CPAP DCTN1 FBF1 NIN NINL ODF2 SCLT1
